Paper: PMC9607846
Source: Rummagene, which extracts columns of genes from supplementary tables. Genes are given as human symbols even where the study used another organism, and not in the table's order.

Column: 12031_2022_Article_2068.nxml--The_common_DEGs
Caption: the interaction of common DEGs and was visualized by Cytoscape software. According to Table **4**  Summary of hub nodesMX1IFI27C1QCC1QAIFI6NFIXC1SXAF1IFI35ELANE
Genes (9): VCAM1 C1QB A3GALT2 AQP10 C1QC ISG15 GABRD C4BPA IFI6

Column: 12031_2022_Article_2068.nxml--Hubs
Caption: the interaction of common DEGs and was visualized by Cytoscape software. According to Table **4**  Summary of hub nodesMX1IFI27C1QCC1QAIFI6NFIXC1SXAF1IFI35ELANE
Genes (10): C1QC MX1 NFIX IFI27 C1QA IFI6 C1S XAF1 IFI35 ELANE
